Paper: PMC10239470
Source: Rummagene, which extracts columns of genes from supplementary tables. Genes are given as human symbols even where the study used another organism, and not in the table's order.

Column: 41467_2023_39043_MOESM15_ESM.xls-Genes_D868D_unique_Fig_4F-SYMBOL
Caption: found that most of the identified genes were in common (Fig. 4f, Supplementary Data **12**)  Supplementary Data 12
Genes (1645): A1CF, A2M, A4GALT, A4GNT, AAR2, ABCB5, ABCC12, ABCC6, ABHD2, ABHD3, ABLIM1, ABTB1, ABTB2, ACER1, ACIN1, ACKR3, ACMSD, ACOT11, ACP3, ACSBG1, ACSS2, ACSS3, ACTL8, ACTN4, ACTRT1, ACTRT2, ACVR1B, ACVR2B, ADA2, ADAM30, ADAM32, ADAM7, ADAMDEC1, ADAMTS12, ADAMTS13, ADAMTS2, ADAR, ADARB1, ADARB2, ADCY6, ADD2, ADD3, ADGRE5, ADGRF1, ADGRG7, ADGRL4, ADORA1, ADPRHL1, AFAP1, AGAP1, AGBL1, AGFG2, AGMO, AGPAT3, AGPAT5, AHSP, AKAP13, AKAP14, ALAS2, ALDH3A1, ALDH9A1, ALG12, AMBRA1, AMPD3, AMY1A, ANGPT4, ANGPTL1, ANK2, ANKRD17, ANKRD18A, ANKRD18B, ANKRD2, ANKRD35, ANKRD44, ANTXR1, ANTXR2, ANXA1, ANXA2, ANXA8L1, AP2B1, APBA2, APBB1IP, APP, ARAP3, ARFIP1, ARG2, ARHGAP20, ARHGAP23, ARHGAP29, ARHGAP4, ARHGAP42, ARHGEF10L, ARHGEF18, ARHGEF2, ARID1A, ARID3B, ARL5A, ARMC10, ARMCX2, ARMS2, ARNT, ARSJ, ART3, ARX, ASAP2, ASAP3, ASCC2, ASPG, ASPSCR1, ATAD2B, ATF6B, ATG7, ATOSA, ATP10A, ATP2A2, ATP2C1, ATP6V0A2, ATXN1, ATXN3, AURKC, AVPI1, AVPR1A, AXL, B3GLCT, B4GALT6, BABAM1, BAG3, BCAS2, BCHE, BCL11A, BCL6B, BCL7B, BHLHE41, BICD2, BID, BIN3, BLCAP, BLOC1S6, BMP5, BMP7, BOD1L2, BRD1, BRPF1, BTBD16, BTBD8, BTN2A2, BTN3A3, BTNL9, BTRC, BUD23, C12orf71, C16orf78, C17orf75, C1QTNF9, C1orf198, C1orf87, C21orf91, C2CD4B, C2CD5, C3orf85, C5orf63, C6orf118, C6orf141, C7, C8B, CABCOCO1, CABS1, CACNA2D3, CACNB1, CACNG1, CACNG2, CACNG8, CADM4, CALCB, CALM3, CALY, CAMK2N1, CAMKMT, CAPN11, CAPN13, CAPN6, CAPN7, CAPNS1, CAPZB, CASP14, CASQ2, CASZ1, CATSPER3, CAV3, CAVIN4, CBFB, CBX1, CCDC150, CCDC158, CCDC177, CCDC190, CCDC198, CCDC80, CCDC88C, CCL11, CCL13, CCM2, CCN2, CCN4, CCSAP, CCT8L2, CD101, CD109, CD160, CD28, CDC26, CDC6, CDC73, CDCP1, CDH13, CDH4, CDKL2, CDKL3, CDPF1, CDV3, CEACAM1, CECR2, CELSR1, CENPS-CORT, CEP126, CEP164, CEP19, CEP72, CEP97, CFAP298-TCP10L, CFAP299, CFAP45, CFAP58, CFAP61, CFI, CFP, CFTR, CHCHD5, CHCHD6, CHD4, CHD9, CHN2, CHRM3, CHRNA6, CHRNA7, CHST6, CIMAP3, CIMIP1, CIMIP6, CIP2A, CISD3, CITED2, CKMT2, CKS1B, CLDN12, CLDN17, CLDN2, CLEC14A, CLEC1A, CLEC3B, CLEC4D, CLK3, CLMN, CLU, CMAS, CMKLR1, CMSS1, CMTM5, CMTM8, CMYA5, CNGB1, CNGB3, CNKSR3, CNTNAP3, COIL, COL11A2, COL15A1, COL17A1, COL19A1, COL21A1, COL23A1, COL26A1, COL4A5, COL9A3, COMMD7, COPS9, COPZ2, COQ8B, CORO1C, COTL1, COX15, COX17, COX6A1, COX7B2, CP, CPA4, CPA6, CPNE3, CPNE7, CPS1, CPSF6, CPTP, CPXM2, CRACR2A, CREB5, CREM, CRH, CRHBP, CRNN, CROCC, CRYBG2, CSAG1, CSDE1, CSF3R, CSPG4, CSRP2, CST3, CST5, CST9, CSTPP1, CTLA4, CTNNBL1, CTSB, CTSK, CTSO, CTTNBP2NL, CUBN, CUEDC2, CUL1, CUL2, CUX1, CXCL6, CXCR4, CYFIP2, CYP26C1, CYP2S1, CYP3A5, CYP4F11, CYSLTR2, CYYR1, DAAM2, DAB2, DAPK2, DAPP1, DBH, DCBLD1, DCDC2, DDC, DDO, DDR1, DDX24, DDX31, DDX51, DDX60L, DEFB103B, DEFB115, DEFB118, DENND5B, DEPDC1, DEPDC4, DEPP1, DEPTOR, DERA, DERL1, DERL2, DET1, DHRS1, DHRS7, DIP2C, DISP3, DKC1, DLGAP3, DLK1, DMBX1, DNAAF10, DNAH17, DNAJB6, DNAJC18, DNAJC24, DNAJC5B, DNASE2, DNMT3B, DOCK2, DOK5, DOP1B, DORIP1, DOT1L, DPEP1, DPH5, DPY19L3, DPYSL2, DRC11, DRC3, DRD1, DRD2, DSC1, DSTYK, DTHD1, DTNB, DUOX2, DUSP7, DUT, DUX4, DYNLRB1, E2F8, EBF3, ECE1, ECH1, ECHDC3, ECRG4, ECSIT, ECT2L, EDEM1, EDN1, EDN3, EED, EFCAB8, EFHD1, EFL1, EFR3B, EFTUD2, EHMT1, EID2B, EIF1, EIF2AK3, EIF2B3, EIF3A, EIF3K, EIF4E, ELAC2, ELFN2, ELL, ELMO2, ELP3, ELP4, EMC3, EMP2, EN2, ENAM, ENDOU, ENGASE, ENOSF1, ENTPD3, EPHA10, EPHA8, EPHX3, EPS8L1, ERAP2, ERBB4, ERC2, EREG, ERFL, ERGIC1, ERI1, ERMARD, ESPL1, ETV4, ETV5, EVC, EVPLL, EXOSC9, EYA2, F13B, FAH, FAM131B, FAM167A, FAM216B, FAM236A, FAM53A, FAM9C, FANCD2, FANCI, FARS2, FARSA, FAS, FAT1, FBN3, FBXL12, FBXO27, FBXO32, FBXO9, FBXW10B, FBXW11, FEM1C, FGF23, FGGY, FHAD1, FHIP1A, FHL2, FIP1L1, FITM1, FKBP3, FLCN, FLRT2, FLT4, FLYWCH2, FMO4, FMR1NB, FNIP2, FOCAD, FOXB1, FOXD4L6, FOXI2, FOXJ3, FOXO4, FPR3, FREM2, FRG2, FRG2B, FRMD1, FRMPD1, FRY, FRZB, FSHR, FST, FTO, FUNDC2, FXN, FZD7, GABPB1, GABRG3, GABRR1, GABRR2, GALK2, GALNT13, GAS1, GATA5, GC, GCN1, GCNT1, GCNT4, GCNT7, GCOM1, GDF10, GEM, GEMIN2, GGCT, GIMD1, GIT1, GJA1, GJA5, GJB6, GLCE, GLI2, GLMN, GLP1R, GLRA2, GLTP, GM2A, GMDS, GNA14, GNAS, GNB5, GNG2, GNGT2, GNPDA1, GNRHR, GOLGA6D, GOLGA8J, GOSR2, GPA33, GPAM, GPAT2, GPAT4, GPATCH1, GPATCH2L, GPC6, GPD1L, GPHB5, GPR141, GPR149, GPR176, GPR63, GPRASP1, GPRASP3, GRAMD1A, GREB1L, GRIA3, GRIN1, GRK7, GRP, GRPR, GSC, GSN, GSPT2, GSTO2, GSTZ1, GSX1, GTF2IRD1, GTSF1L, GUCA1C, GYPE, H2AP, HACD4, HADH, HAND1, HAS3, HBP1, HDAC1, HDAC11, HDGFL1, HEATR3, HECTD4, HELB, HELLS, HEPACAM2, HERC2, HERC6, HEYL, HIC2, HIPK2, HJV, HLTF, HM13, HMGN2, HMGN4, HMGXB3, HNRNPD, HNRNPF, HOGA1, HPCA, HPCAL4, HROB, HS6ST1, HSPA12A, HSPBP1, HTR5A, HTRA1, HYDIN, IARS1, IDO2, IFI16, IFIT2, IFIT3, IFNAR1, IFNW1, IFT20, IFT43, IFT57, IFT88, IGF2BP3, IGFBP7, IGFL4, IGSF5, IL12RB2, IL15, IL17D, IL17RC, IL1B, IL1RN, IL24, IL26, IL31RA, IL6R, IMPA2, INO80D, INPP1, INSYN1, INTS13, INTS9, IPO7, IPPK, IQCK, IQCM, IQGAP1, IQGAP3, IRF4, IRX6, ITGA9, ITGB5, ITGB8, ITPR1, IWS1, IYD, JAKMIP3, JCAD, JUP, KCNG2, KCNG4, KCNJ18, KCNJ5, KCNK10, KCNK17, KCNMB1, KCNN4, KCNS1, KCNT2, KCNU1, KCNV2, KCTD13, KCTD7, KCTD9, KIAA0586, KIAA0930, KIAA1671, KIAA1755, KIF15, KIF1B, KIF20B, KIF2B, KIF4B, KIN, KLF9, KLHDC7A, KLHL13, KLHL25, KLHL26, KLHL32, KLHL40, KLHL5, KLK2, KLK7, KMT2B, KRABD1, KRABD3, KRT38, KRT75, KRT80, KRTAP19-8, KRTAP20-2, KRTAP24-1, KRTAP27-1, KRTAP5-5, KRTAP8-1, KTN1, KYAT3, LAMA1, LAMB3, LARS2, LBX1, LCOR, LDHAL6A, LDLRAD1, LELP1, LEMD2, LGALS3, LGALS9, LGMN, LGSN, LHPP, LIM2, LIMD1, LIMS1, LINC02798, LIPC, LIPF, LMF1, LMNTD1, LMO4, LMO7, LONRF1, LONRF3, LPCAT2, LPGAT1, LPIN3, LPP, LRIT2, LRMDA, LRP1, LRP10, LRP1B, LRRC28, LRRC39, LRRC4B, LRRC53, LRRC8D, LRRN2, LSAMP, LSM1, LTBP4, LYL1, LYPLA1, LYZL4, MAB21L1, MAD1L1, MAF, MAFA, MAGEB18, MAGED4, MAGI1, MAMDC2, MAML2, MAMLD1, MAP1S, MAP2K4, MAP2K5, MAP3K14, MAP4K1, MAPKAPK3, MAPT, MARCHF10, MARCHF4, MARF1, MAST2, MATN2, MATR3, MB, MBOAT2, MCCD1, MCF2, MCHR1, MCM3AP, MCOLN2, MCTP2, MDM4, MEAK7, MECOM, MED12, MED14, MED17, MED26, MED9, MEGF10, MEGF11, MEI4, MEIS2, MEPE, MET, METTL22, MFAP5, MGLL, MGST2, MICAL2, MICALL2, MICU2, MINK1, MLANA, MLXIP, MMEL1, MMP10, MMP20, MMP24OS, MMP3, MMP7, MN1, MNAT1, MNMIP1, MOBP, MORF4L2, MORN4, MPHOSPH8, MPP4, MR1, MRAS, MREG, MRNIP, MRPL46, MRPS18A, MRTFA, MS4A10, MSANTD3, MSH3, MSL1, MSRA, MSRB3, MTHFD1, MTHFD1L, MTMR6, MTOR, MUC12, MUC17, MUC19, MUC3A, MUC5B, MVP, MYBPC2, MYBPH, MYLK3, MYO1H, MYO3A, MYO9B, MYOCD, MYSM1, N4BP2, NAALAD2, NACAD, NAF1, NAGPA, NANOS1, NANOS3, NAT1, NAT10, NAT16, NAT2, NBDY, NBPF1, NCBP2L, NCF2, NCKAP1, NCKAP1L, NDUFAF2, NDUFB11, NDUFC2-KCTD14, NECAB1, NECTIN3, NEDD8, NEDD9, NEGR1, NEIL2, NEK11, NEK6, NES, NETO1, NFATC2, NFIB, NFIX, NFYB, NHSL1, NIBAN3, NID1, NINJ1, NIPAL2, NIPSNAP1, NKAIN1, NKX6-1, NLE1, NLK, NLN, NLRP1, NME1, NMT1, NOL8, NOMO3, NONO, NOX1, NOX5, NPIPA7, NPIPB15, NPM2, NPS, NPSR1, NPY4R2, NR0B1, NRK, NSMCE1, NSMCE2, NT5C2, NT5C3A, NT5DC3, NTMT2, NTNG2, NTRK3, NUBP1, NUF2, NUGGC, NUMBL, NUP54, NUTM2F, NXF3, OAZ2, OC90, OCEL1, OCIAD2, OCM2, ODAD3, ODAPH, OGDH, OLFM3, OLFM4, OLFML3, ONECUT3, OPRD1, OPRM1, OR10A5, OR10R2, OR11H1, OR13H1, OR1I1, OR1M1, OR2A4, OR2F2, OR52H1, OR52J3, OR56B1, OR5AK2, OR6J1, OR7G3, OR8B8, ORMDL3, OTOA, OTOF, OTOGL, OTOL1, OTUD3, OTX2, OVCH1, OVGP1, OXSR1, PABIR2, PACRG, PALD1, PAMR1, PARD3B, PARP4, PARVA, PAX2, PAX3, PAX8, PCDH1, PCDHA6, PCGF3, PCNX2, PCOLCE2, PCP4, PCYT1B, PDCD1LG2, PDCD5, PDE3B, PDE4C, PDE8A, PDGFC, PDGFRB, PDHA2, PDIA4, PDIA5, PDIA6, PDLIM1, PDP1, PDZD4, PEAK1, PENK, PER1, PER3, PES1, PEX1, PEX14, PGAP3, PGK1, PGLYRP4, PGM5, PGR, PHF20L1, PHLDB2, PHOSPHO1, PI4KB, PID1, PIGC, PIGG, PIGK, PIGP, PIK3AP1, PIK3C2G, PIK3R3, PIM1, PIM3, PIP4P2, PIP5KL1, PITPNM2, PKIG, PKN1, PKP4, PLA2G12A, PLA2G2A, PLA2G2E, PLA2G4E, PLAAT5, PLAC9, PLAT, PLCL1, PLEKHA1, PLEKHF1, PLEKHG7, PLEKHH1, PLPP1, PLS3, PLXDC2, PMS1, PNMA6F, PNPLA5, PODN, PODNL1, POF1B, POLD3, PON3, POTEH, POU3F1, PPFIA4, PPFIBP2, PPP2R2A, PPP3R2, PRCC, PRDM16, PRDM2, PREX1, PRKAB1, PRKCG, PRKCH, PRKCQ, PRL, PRMT5, PROK1, PROM1, PRPF19, PRPF38B, PRPS1, PRR23E, PRR32, PSMA3, PSORS1C1, PSPC1, PTDSS1, PTGFR, PTGS1, PTP4A3, PTPN14, PTPRF, PTPRN2, PUM1, PVR, PWWP2B, PWWP3B, PXDN, QKI, QRFPR, RAB11A, RAB30, RAB31, RAB3D, RAB40AL, RAB40B, RAB41, RAB8B, RAD51B, RADX, RALA, RAMP3, RAPGEF4, RASAL2, RASSF2, RASSF6, RASSF8, RB1, RBFOX1, RBFOX2, RBM33, RBM38, RBM42, RBMXL2, RBP1, RBP4, RCC1L, RCSD1, RDX, REC8, REEP5, REG3G, RELT, RESP18, RFC3, RFFL, RFLNA, RFX1, RGMA, RGPD2, RGS1, RGS18, RGS20, RGS3, RHOA, RHOH, RHPN2, RIC8B, RIMS4, RINL, RLN1, RMC1, RMND5A, RNF182, RNF214, RNF220, RORB, RORC, RP1L1, RPAP1, RPAP3, RPL10L, RPL37, RPL7, RPS19BP1, RPS6KA5, RSBN1, RSPO4, RSU1, RUMY3, RXFP1, RXFP2, S100A12, S100A6, SAG, SAMD11, SAMD12, SAMD13, SAMD14, SAMD3, SAMM50, SARDH, SARM1, SARS2, SASH1, SBF1, SBSN, SCARB1, SCG3, SCGN, SCML4, SCN11A, SCN1B, SCN8A, SCNN1G, SCP2, SDHB, SEC11A, SELENOH, SELENOS, SELENOW, SEMA3E, SEMA3F, SEMA4B, SEMA4F, SEMA5A, SEPSECS, SEPTIN9, SERPINB2, SERPINB8, SERPINE1, SERTAD1, SERTM1, SFRP2, SFRP5, SGMS1, SGMS2, SGPP2, SGTB, SH2D1A, SH2D4A, SH3D19, SH3PXD2A, SH3RF2, SHF, SHISA6, SHISAL1, SHISAL2A, SHKBP1, SHQ1, SIGLEC9, SIKE1, SIM1, SIX2, SLAMF6, SLC12A5, SLC12A7, SLC16A4, SLC17A5, SLC18A1, SLC22A1, SLC22A31, SLC25A13, SLC25A14, SLC25A33, SLC26A4, SLC27A3, SLC2A3, SLC31A2, SLC35G4, SLC37A1, SLC37A2, SLC37A3, SLC38A9, SLC44A3, SLC45A4, SLC48A1, SLC5A9, SLC6A14, SLC7A10, SLC7A3, SLC7A8, SLC9A9, SLC9C2, SLFN11, SLITRK1, SLTM, SMAD2, SMAD3, SMARCE1, SMC1A, SMC5, SMG5, SMIM12, SMIM17, SMIM23, SMIM36, SMIM43, SNCA, SNX12, SNX14, SNX16, SNX24, SNX25, SNX9, SOHLH1, SP1, SPAG17, SPAG6, SPAM1, SPATA31A1, SPATA31A6, SPATA31A7, SPATA31D4, SPATA9, SPATS1, SPECC1, SPINK7, SPMIP2, SPOCK1, SPTBN4, SPZ1, SRCIN1, SRFBP1, SRGAP3, SRPK2, SST, SSUH2, ST7, ST7L, ST8SIA6, STAC, STAT3, STEAP1B, STING1, STK32A, STK32B, STMN4, STUM, STX10, STX5, STXBP4, STYK1, SUGCT, SULT1C4, SUPT16H, SUPT20HL2, SUSD3, SV2B, SWAP70, SYDE2, SYK, SYNPO, SYT12, SYT8, SYTL4, SYTL5, TACC2, TADA1, TAF1, TAF15, TAGAP, TAMM41, TARS3, TAS2R41, TAT, TBC1D12, TBC1D22A, TBC1D8B, TBCD, TBCEL, TBCK, TBL1XR1, TCEAL2, TCEAL4, TCEAL7, TCERG1L, TCF25, TCF4, TCIM, TDRD12, TDRP, TEC, TECTB, TEF, TEFM, TEK, TEKT3, TENM1, TESC, TESPA1, TET3, TFEC, TFPI2, TG, TGFBI, TGM2, TGM6, THAP1, THBS2, THEMIS, THNSL2, THOC3, THRA, THRAP3, THSD4, TIAL1, TIMM8A, TIMP1, TIPE3, TLE3, TLL2, TLR10, TLR6, TM2D3, TM6SF1, TM9SF3, TMCC3, TMCO2, TMEM120B, TMEM123, TMEM131, TMEM132A, TMEM132E, TMEM161A, TMEM164, TMEM184C, TMEM217, TMEM233, TMEM254, TMEM71, TMEM72, TMPRSS11B, TMPRSS11D, TMPRSS11F, TMPRSS3, TMPRSS6, TMTC2, TNFAIP8, TNFRSF11A, TNFRSF9, TNFSF11, TNFSF18, TNIK, TNKS, TNNI3K, TNS4, TOPAZ1, TOX3, TP53TG5, TPBG, TPD52L1, TPM1, TPRG1, TPTE, TRAIP, TRANK1, TRAPPC13, TRAPPC6A, TRDN, TRIM26, TRIM49B, TRIR, TRMO, TRMT10A, TRPC6, TRPC7, TRPM8, TSGA10, TSHZ1, TSKS, TSPAN6, TTC22, TTC28, TTC39A, TTLL11, TVP23B, TWF1, TYK2, TYR, TYRP1, UBA2, UBAP2L, UBASH3B, UBE2D3, UBE2G2, UBE2H, UBE2T, UBE2V1, UBTD2, UGGT1, UGGT2, UGT2B4, UIMC1, UNC13A, UNC13B, UNC79, UPF3B, UPP1, UPRT, UQCC1, USP12, USP16, USP17L24, USP17L3, USP43, UTP6, UVRAG, UVSSA, VANGL2, VAPB, VCAM1, VCPIP1, VCY1B, VDR, VGLL3, VKORC1L1, VMP1, VPS13D, VSIG10L, VSX1, VTCN1, VWF, WARS1, WBP11, WDR25, WDR35, WDR45, WDR45B, WDR49, WDR5, WDR7, WDR87, WDR88, WIZ, WNK2, WNT16, WSCD1, WT1, XKR3, XPOT, XRCC2, XRCC5, YARS1, YTHDF3, YWHAB, YWHAG, YWHAZ, ZBTB26, ZBTB32, ZBTB38, ZC3H12C, ZC3H13, ZC3H3, ZC3H7A, ZCCHC10, ZCCHC14, ZCCHC18, ZDHHC15, ZDHHC22, ZDHHC3, ZDHHC5, ZDHHC9, ZFC3H1, ZFHX3, ZFP14, ZFP30, ZFPM1, ZFYVE16, ZFYVE9, ZIM3, ZMYM2, ZMYM6, ZNF112, ZNF121, ZNF138, ZNF143, ZNF146, ZNF155, ZNF160, ZNF20, ZNF224, ZNF227, ZNF233, ZNF234, ZNF248, ZNF251, ZNF260, ZNF266, ZNF296, ZNF320, ZNF333, ZNF383, ZNF391, ZNF395, ZNF404, ZNF407, ZNF415, ZNF426, ZNF45, ZNF493, ZNF501, ZNF532, ZNF549, ZNF558, ZNF562, ZNF563, ZNF564, ZNF565, ZNF571, ZNF575, ZNF577, ZNF582, ZNF585B, ZNF595, ZNF609, ZNF610, ZNF611, ZNF616, ZNF621, ZNF624, ZNF664, ZNF671, ZNF677, ZNF682, ZNF697, ZNF699, ZNF71, ZNF713, ZNF737, ZNF75D, ZNF766, ZNF768, ZNF774, ZNF780A, ZNF780B, ZNF785, ZNF790, ZNF823, ZNF829, ZNF83, ZNF845, ZNF850, ZNF862, ZNG1A, ZNG1B, ZNRF3, ZP2, ZP4, ZSCAN23, ZSCAN5A
